Gene lists read by software from the paper's tables and supplementary files (Rummagene). Names were converted to human gene symbols, whatever the organism studied; row order is not kept.

Genes (887): AAAS, ABCD1, ABHD14B, ABHD4, ACD, ACTB, ACTMAP, ADAMTSL5, ADGRG1, ADIPOR1, AGFG2, AGPAT1, AKT1S1, ALG3, ALOXE3, ANAPC15, ANKRD13B, ANPEP, ANTXR1, ANXA11, AP1G2, AP3M1, AP3S2, APCDD1L, APH1A, APOBEC3C, APOBEC3F, APOOL, APRT, ARAF, ARCN1, ARF3, ARF4, ARHGAP1, ARHGAP17, ARHGDIA, ARHGDIB, ARL8A, ARMC7, ARPP19, ARRB2, ASF1B, ASIC1, ATF4, ATF5, ATF6B, ATF7, ATN1, ATP6V0A1, ATP6V0C, ATP6V1F, ATXN2, ATXN2L, AUTS2, B4GALT1, BAG3, BAG4, BANF1, BAX, BBLN, BBS1, BCAM, BCKDK, BCL2L1, BCL3, BCL7B, BCORL1, BET1L, BICRA, BLOC1S3, BRD4, BSG, BTBD2, BTF3L4, C11orf24, C19orf47, C1QTNF1, C1QTNF6, C1RL, C5orf22, C6orf132, C6orf136, CACNB1, CALM3, CAMTA2, CAPN5, CAPNS1, CAPZB, CARM1, CBLC, CBLL1, CCDC106, CCDC120, CCDC85B, CCDC86, CCDC92, CCDC97, CCNI, CCNK, CD24, CD276, CD68, CDA, CDC42, CDC42EP1, CDC42EP2, CDC42EP3, CDC42EP4, CDIP1, CDK18, CDK2AP2, CDKN1A, CDR2L, CEBPZOS, CERCAM, CFAP418, CFL1, CHAMP1, CHCHD10, CHID1, CHMP3, CHP1, CHRAC1, CHST14, CIB2, CITED2, CITED4, CIZ1, CLPTM1, CMBL, CMIP, CMTM7, CNKSR1, CNN2, CNOT3, CNOT4, CNOT7, COBLL1, COMMD9, COPS7B, COPZ1, CORO2B, COTL1, CPNE2, CPSF7, CPTP, CRAT, CREB3L2, CREB5, CREG1, CRIPT, CRTC1, CRTC2, CS, CSF3, CSK, CSNK2B, CSRP1, CST3, CTBS, CTDNEP1, CTDSP1, CTSD, CXCL16, CYB5R3, CYBRD1, CYGB, CYP2S1, CYSTM1, DAP, DAZAP2, DBF4B, DCAF12, DCAF15, DCAF17, DCP1B, DCTN4, DDA1, DDAH1, DEDD, DENND1A, DHDDS, DLG4, DLGAP4, DMAC2, DMTN, DNAJC15, DNAJC4, DPM2, DROSHA, DTWD2, DTX2, DTX3, DVL3, DYNLRB1, DYRK1B, E2F4, ECM1, EDA2R, EFHD2, EFNB3, EGR1, EGR3, EHD2, EIF1AD, EIF4EBP1, EIF4EBP2, EIF5A, EIF5AL1, ELK3, EMB, EMC10, EMP3, EMSY, ENSA, ENTPD3, ENTPD5, ENTREP3, EPB41L1, EPN1, ERAL1, ERF, ERG28, ERGIC1, ERP44, ETV4, EVL, F8A1, FAM117A, FAM180A, FAM219A, FAM222B, FAM241A, FAM86B1, FARSB, FBRS, FBXL16, FBXL7, FBXO27, FBXO46, FGD1, FGF5, FHL3, FIZ1, FKBP11, FKBP1A, FKBP8, FOSL1, FOXM1, FOXP1, FOXP4, FOXRED2, FTH1, FTO, FXYD5, G6PC3, G6PD, GAB1, GABBR1, GATA3, GATAD2B, GATC, GDI1, GLIS2, GLMP, GM2A, GNAI2, GNG12, GNG2, GNG5, GORASP1, GORASP2, GPR3, GPRC5A, GPS2, GPSM3, GPX3, GRHL3, GRIN2D, GRINA, GSDMA, GSK3A, GSTM1, GSTM4, GSTT1, H1-0, H1-10, HACD4, HCCS, HCFC1R1, HDAC10, HDAC7, HECTD3, HES1, HGH1, HGSNAT, HIGD2A, HMGA1, HNRNPUL1, HOMEZ, HOXA1, HOXA3, HOXA7, HOXC10, HOXC13, HOXC4, HOXC6, HOXC8, HROB, HSF1, HSPB1, IDS, IER3, IFI6, IFITM2, IFITM3, IGF2, IGF2BP2, IKZF4, IKZF5, IL1RN, IL22RA1, INO80E, INTS15, IQSEC2, IRF2, JAK3, JUP, KCTD21, KDELR1, KDELR3, KDM6B, KHSRP, KLC2, KLF4, KLK10, KLK5, KRT31, KRT5, KRT80, KXD1, LAMP3, LCLAT1, LDB1, LDLRAD3, LDOC1, LEF1, LETM2, LHPP, LIMD2, LIMK1, LIN7C, LITAF, LIX1L, LMO4, LPCAT4, LRCH4, LRFN3, LRIF1, LSM12, LY6E, LYPLA2, LZTFL1, MAL2, MALL, MANEA, MANSC1, MAP1S, MAP2K5, MAPK1IP1L, MAPK3, MAPK7, MAPRE2, MAPRE3, MARCKSL1, MARK4, MAX, MBD5, MBD6, MBOAT7, MCCC2, MCRIP1, MCTS1, MCUR1, MDC1, MDK, MED15, MED25, MED29, MEF2D, MEN1, METAP1D, MFAP2, MFAP5, MFGE8, MGRN1, MID2, MIEN1, MIER2, MLF2, MLLT11, MMACHC, MMGT1, MMP19, MMP24OS, MNT, MOB1A, MOB3A, MOB3B, MOSPD3, MPV17, MPV17L2, MRPL30, MRPL4, MRPL48, MSI2, MSN, MSX2, MTPN, MTRR, MYADM, MYEF2, MYPOP, NABP2, NACC1, NAPA, NATD1, NCKAP5L, NCOA6, NCSTN, NDE1, NDUFA3, NECTIN2, NEFH, NFIC, NFIX, NHERF2, NHSL3, NID1, NIPAL2, NIPAL4, NIPSNAP1, NKIRAS2, NME4, NONO, NPRL3, NR1D1, NR2F2, NRBP2, NRM, NRSN2, NUCB1, NUMB, NUP214, OAF, OAS2, OCEL1, OGG1, OSBP2, OSBPL7, OSR2, OTUB1, OTX1, OXA1L, PA2G4, PACS1, PADI2, PAK2, PAK4, PANX2, PAQR3, PARP16, PARP3, PATL1, PAX8, PBX1, PCBP1, PCBP2, PCBP4, PCDHGA12, PCDHGB7, PCDHGC3, PCDHGC5, PCED1B, PCGF2, PCIF1, PCYOX1L, PDE6D, PDK2, PDLIM7, PDPN, PDXP, PDZD11, PEA15, PEDS1, PELP1, PER1, PEX14, PEX19, PFDN1, PFN1, PFN2, PHACTR4, PHF1, PHF12, PHF21A, PIAS1, PIAS3, PIGT, PIP5K1C, PLAGL2, PLBD2, PLD5, PLEKHG2, PLK1, PLP2, PLPBP, PLPPR2, PLSCR3, PLTP, PML, PNKD, PNPLA2, PNPO, PNRC1, POLM, POLR1G, POLR2A, POLR2J3, POLR3G, POM121, POM121C, POMZP3, POPDC3, POTEE, POTEJ, POU2F2, PPARD, PPDPF, PPIL1, PPME1, PPP1R11, PPP1R13L, PPP1R18, PPP2R2A, PPP3CB, PPP3R1, PPP6C, PPRC1, PPT2, PRCC, PRICKLE3, PRKAB1, PRKACA, PRKD2, PRMT2IP, PROM2, PROSER1, PROSER3, PRR13, PRR14, PRRC2C, PRRG1, PRXL2B, PSENEN, PSMB2, PSME3, PSMF1, PTBP3, PTMA, PTMS, PTPN18, PTPN23, PXK, PXN, PYGO2, R3HDM1, R3HDM2, R3HDM4, RAB10, RAB11B, RAB1B, RAB25, RAB2B, RAB36, RAB4B, RAB5B, RAB5C, RAB6A, RAB7A, RABIF, RABL2B, RAC2, RAD23A, RAD9A, RAPH1, RARA, RAVER1, RBBP9, RBM43, RBPMS, RCAN3, RCOR3, RELA, RERE, RFFL, RFX1, RGMA, RGS19, RHBDD1, RHBDD2, RHNO1, RIMOC1, RIN3, RIPOR1, RNASE7, RNASEK, RNF167, RNF2, RNF26, RNF38, RNF44, ROBO3, ROBO4, RPRD2, RSL1D1, RTL8A, RTL8B, RTL8C, RTN3, RUFY2, RUNX2, RUSF1, RWDD2B, S100A10, S100A11, S1PR2, SAMD14, SAMD4B, SAP130, SCAF1, SCAMP2, SCAMP4, SCLY, SCNM1, SCNN1A, SCRN3, SEC61A2, SELENON, SEMA4A, SERINC2, SERPINB8, SERPINF1, SERPING1, SEZ6L2, SF1, SF3A1, SF3A2, SF3B4, SFR1, SFXN3, SGF29, SGTA, SH2D2A, SH3BGRL, SH3BGRL3, SH3BP1, SH3GL1, SH3KBP1, SHFL, SHISA5, SHISA6, SIGMAR1, SIKE1, SIRPA, SIRT2, SIX5, SKA1, SKA2, SKA3, SKAP2, SLC10A7, SLC16A13, SLC16A2, SLC25A22, SLC25A23, SLC25A39, SLC25A44, SLC27A1, SLC29A2, SLC2A4RG, SLC35A4, SLC35C1, SLC35F6, SLC38A12, SLC38A7, SLC41A1, SLC45A3, SLC48A1, SLC6A9, SLC7A8, SLC9A1, SLC9B2, SMAP1, SMAP2, SMARCC2, SMARCD1, SMG7, SMYD5, SNAPC2, SNRNP27, SNRPA, SNX10, SNX15, SNX22, SORBS3, SOS1, SOX12, SOX13, SOX15, SOX7, SOX9, SP110, SP2, SPATA6, SPHK2, SPRED2, SPRED3, SPSB1, SRCAP, SREBF1, SRM, SRPRA, SRRM1, SSBP3, ST6GALNAC4, ST7, STMP1, STPG1, STRADA, STRN4, STX1A, STX5, STXBP1, STYX, SUPT3H, SUPT4H1, SUSD4, SV2A, SYDE1, SYNPO, SYT7, SYVN1, SZRD1, TAF6, TAF9B, TAGLN2, TAMM41, TAPBP, TBC1D17, TC2N, TCF7L1, TCF7L2, TCTA, TEAD3, TECR, TERF1, TEX261, TFAP2A, TFE3, TGFB1, TGFB1I1, THAP6, THBD, TICAM1, TIMM10B, TIMM17B, TIMM9, TIMP1, TIMP2, TIRAP, TJAP1, TLE5, TM9SF4, TMBIM1, TMEM106B, TMEM150A, TMEM175, TMEM184B, TMEM201, TMEM209, TMEM214, TMEM222, TMEM230, TMEM69, TMEM8B, TMEM92, TMEM97, TNFRSF1A, TNS2, TNS4, TOMM34, TP53I11, TP53INP2, TP63, TPGS2, TPM3, TPP1, TRAPPC1, TRIM29, TRIM62, TRNP1, TROAP, TSC22D4, TSKU, TSPYL4, TTC31, TUBB, TUBG2, TULP3, TXN2, TXNDC12, TXNL4B, UBAP2L, UBE2A, UBE2D1, UBE2E2, UBE2G1, UBE2J1, UBE2L3, UBE2R2, UBE2V1, UBL7, ULBP1, UPK3BL1, URM1, USP21, VAMP2, VANGL2, VAT1, VEGFB, VMA21, VPS37B, VPS37C, VRK3, WASF1, WASF2, WBP11, WBP2, WIPF2, XAF1, XKR8, XYLB, YY1AP1, ZBTB4, ZBTB45, ZBTB7A, ZC2HC1A, ZC3H3, ZC4H2, ZDHHC8, ZDHHC9, ZFP3, ZFP36, ZFP36L1, ZFP69B, ZFP91, ZFPL1, ZKSCAN8, ZMIZ2, ZNF2, ZNF280C, ZNF296, ZNF358, ZNF362, ZNF384, ZNF385A, ZNF385B, ZNF438, ZNF512, ZNF574, ZNF580, ZNF585A, ZNF750, ZNF93, ZSWIM4, ZYX
Column: 41467_2019_12238_MOESM5_ESM.xlsx-Sheet1-Supplementary_Data_2_HNRNPK_RNA_IP_followed_by_next_generation_sequencing_RIP-Seq_Related_to_Figure_2
Caption: from the immunoprecipitates and subjected to next generation RNA sequencing (RIP-Seq)36,37. HNRNPK bound to 9**2**  Supplementary Data 2

Genes (8): FLG, GRHL3, HNRNPK, KLF4, KRT1, KRT10, LCE3D, ZNF750
Column: 41467_2019_12238_MOESM8_ESM.xlsx-Figure_1-Unnamed_1
Caption: Source Data

Genes (7): FLG, GRHL3, KLF4, KRT1, KRT10, LCE3D, ZNF750
Column: 41467_2019_12238_MOESM8_ESM.xlsx-Figure_S1-Unnamed_1
Caption: Source Data

Genes (10): CDKN1A, FLG, GAPDH, GRHL3, KLF4, KRT1, KRT10, LCE3D, TGM1, ZNF750
Column: 41467_2019_12238_MOESM8_ESM.xlsx-Figure_2-Unnamed_1
Caption: Source Data

Genes (8): CCNA2, CDK4, CDKN1A, GRHL3, IVL, KLF4, MKI67, SPRR1A
Column: 41467_2019_12238_MOESM8_ESM.xlsx-Figure_S2-Unnamed_1
Caption: Source Data

Genes (5): CCNA2, FGFBP1, HMG20B, HNRNPK, MYC
Column: 41467_2019_12238_MOESM8_ESM.xlsx-Figure_5-Unnamed_2
Caption: Source Data

Genes (1467): A2ML1, AAGAB, AARS1, ABHD12, ABHD12B, ABHD17A, ABI1, ACADM, ACBD6, ACO2, ACOT7, ACP4, ACTG1, ACTL10, ACTN1, ACTN4, ADAM18, ADAM8, ADAMTS1, ADAMTS3, ADARB1, ADGRB3, ADIPOR1, ADISSP, ADK, ADM5, ADRB2, ADSS1, AFF1, AGBL4, AGTPBP1, AHCTF1, AHI1, AHNAK, AHNAK2, AHR, AIG1, AKAP6, AKAP8, AKIRIN1, ALCAM, ALDH1A3, ALS2CL, AMIGO3, AMOTL1, ANAPC11, ANAPC2, ANKHD1, ANKRD13D, ANKRD28, ANKRD31, ANKRD37, ANKRD50, ANLN, ANO3, ANO7, ANXA1, ANXA10, ANXA11, ANXA2, ANXA5, AOPEP, APCDD1L, APH1B, APP, ARF6, ARFGAP2, ARFRP1, ARHGAP15, ARHGAP21, ARHGAP23, ARHGAP42, ARHGDIA, ARHGEF28, ARHGEF37, ARID1A, ARID1B, ARID2, ARL6IP1, ARMH1, ARPC1B, ARPP19, ARPP21, ARRDC3, ARVCF, ASAP1, ASAP2, ASNS, ATE1, ATF1, ATG10, ATN1, ATP10B, ATP8A2, ATXN7, AVPI1, B3GNT5, B4GALNT3, B4GALT2, B4GALT5, BAG1, BAGE, BAIAP2, BCAP29, BCAR1, BCAR3, BCL9L, BEND6, BHLHE40, BICD2, BIRC3, BLTP3B, BMAL2, BMPR2, BNC1, BOP1, BRD2, BRI3, BTBD19, BTBD6, BTG1, BTG2, C11orf91, C12orf57, C19orf33, C1orf116, C1orf122, C22orf23, C3orf52, C4orf36, C5orf15, C6orf132, C6orf62, C8orf34, C8orf82, CAB39, CACFD1, CALD1, CALM2, CAMSAP2, CAND2, CAP1, CAPN12, CAPN2, CAPZA1, CARD10, CARS1, CAST, CAV1, CAV2, CAVIN3, CBLC, CBX4, CCDC121, CCDC80, CCDC82, CCDC85B, CCDC9B, CCN1, CCN2, CCND1, CCND2, CCT2, CD151, CD302, CD44, CD55, CD59, CD68, CD96, CDC20, CDC42EP1, CDC6, CDCA4, CDCP1, CDH1, CDH3, CDH4, CDK17, CDK3, CDK6, CDKAL1, CDR2L, CDV3, CEBPD, CEBPG, CENATAC, CENPP, CENPT, CEP295, CERT1, CFAP20DC, CFAP251, CFAP299, CFAP410, CFAP53, CFLAR, CFTR, CHD2, CHEK1, CHL1, CHMP1A, CHMP1B, CHPF, CHRM3, CHRNB1, CHRNE, CHTF8, CIMIP2A, CITED4, CLASP1, CLCF1, CLDN1, CLDN4, CLIC4, CLIP1, CLIP4, CLMB, CLSTN1, CLTB, CLTC, CMIP, CNIH2, CNN2, CNOT12, CNOT2, CNTN5, COBLL1, COG5, COL17A1, COL5A2, COL8A1, CORO1C, CORO2A, CORO7, COX20, COX7A1, CPA4, CPSF4L, CREBZF, CRIM1, CRYBG2, CSE1L, CSKMT, CSMD1, CSNK1A1, CSNK1D, CSNK1E, CSNK1G2, CSRNP1, CSRP1, CST2, CSTA, CTC1, CTDSP1, CTIF, CTNNA2, CTNNB1, CTNND1, CTPS1, CTSB, CTSC, CUX1, CXCL1, CYB5R1, CYCS, CYP39A1, CYP51A1, CYTH2, DACH1, DAGLB, DCBLD1, DCBLD2, DCPS, DCST2, DCUN1D1, DDAH1, DDAH2, DDIT3, DDR1, DDX10, DDX49, DDX5, DDX60, DENND2C, DENND4C, DERA, DGAT1, DGCR2, DGKA, DGKH, DHCR24, DHRS12, DHX30, DHX9, DIAPH1, DIDO1, DIP2B, DIPK1A, DIPK1B, DLG1, DLX2, DMKN, DMP1, DMPK, DNAH7, DNAJB1, DNAJB2, DNAJB4, DNAJB6, DNLZ, DOCK5, DOCK6, DOK6, DONSON, DPH7, DPP10, DPYSL2, DRC8, DRC9, DSC2, DSC3, DSE, DSG2, DSG3, DSP, DST, DSTN, DUSP1, DUSP14, DUSP16, DUSP3, DUSP4, DUSP5, DUSP6, DUSP7, DYNC1I1, DYNLL2, EBF1, EDEM1, EDN1, EEA1, EEF1A1, EEF2, EFNB2, EGFR, EIF1, EIF3A, EIF3D, EIF4A2, EIF5A, EIF6, ELK3, ELL2, ELOVL4, EME1, EMP1, ENC1, ENO1, EPB41L4A, EPGN, EPHA1, EPHA2, EPHA5, EPHA6, EPM2A, EPPK1, EPS8L2, ERAP1, EREG, ERG, ERGIC1, ERGIC2, ERRFI1, ESYT2, ETF1, ETS2, EVA1B, EXT1, EYA1, EYA2, EYS, EZR, F11R, F2RL1, F3, FABP5, FAM107B, FAM131A, FAM13A, FAM149B1, FAM169A, FAM174C, FAM20C, FAM89A, FANK1, FAP, FARP1, FAT1, FBLIM1, FBRSL1, FBXL18, FBXO33, FBXO40, FBXW9, FEM1B, FER, FERMT1, FGD6, FGFBP1, FHL2, FHOD3, FIGN, FILIP1L, FJX1, FLNB, FLOT1, FLRT3, FMN2, FN1, FNDC3B, FNTA, FNTB, FOLR3, FOS, FOSB, FOSL1, FOSL2, FOXC1, FOXN2, FOXN3, FPGS, FRMD6, FSCN2, FST, FSTL3, FTH1, FUZ, GADD45A, GADD45B, GALC, GALNTL6, GANC, GAPDH, GARIN4, GAS6, GATA3, GCN1, GDI2, GHR, GID8, GJB2, GJC2, GLI4, GLRX2, GLS, GLTP, GLUL, GMPR2, GNAI2, GNAL, GNB1, GOT1, GPD2, GPM6A, GPR132, GPR153, GPR157, GPR62, GPR75, GPS2, GRAMD1A, GRAMD2B, GRHL1, GRHL3, GRIA4, GRID2, GRIN3A, GRM7, GSDME, GSK3B, GSTO2, GSTP1, H1-10, H1-2, H1-3, H1-5, H2AC11, H2AC12, H2AC13, H2AC15, H2AC17, H2AC20, H2AC4, H2AC6, H2AC7, H2AC8, H2BC3, H2BC5, H3-3B, H3C11, H3C2, H3C3, H3C8, H4C16, H4C5, HAGHL, HAPSTR1, HBQ1, HCFC1R1, HDGF, HELZ, HERC3, HERPUD1, HES1, HES2, HES4, HEXIM1, HHAT, HIC1, HIGD2A, HINT1, HIP1R, HIPK3, HIVEP1, HIVEP2, HMCES, HMGA2, HMGCR, HMGCS1, HNRNPA2B1, HNRNPA3, HNRNPC, HNRNPDL, HNRNPF, HNRNPR, HOPX, HS3ST4, HS6ST3, HSD17B12, HSF4, HSF5, HSP90AB1, HSPA4, HSPA4L, HSPA8, HSPB1, HTR4, HTRA1, HYDIN, HYI, IBA57, ICOSLG, ID1, ID3, IDH2, IDI1, IDUA, IFFO1, IFFO2, IFNGR2, IGF1, IGF1R, IGF2BP2, IGSF9B, IL16, IL18, IL1A, IL1R2, IL1RAP, IL1RN, IL20RB, IL4R, IL6R, IMPDH2, INAFM1, INF2, ING5, INHBA, INO80C, INPP4B, INSIG1, INTS6, IQCN, IQGAP1, IRAK3, IRF2BP2, IRF6, IRF7, IRS1, IRS2, IRX2, IRX4, ISG15, ISG20, ITFG1, ITGA2, ITGA3, ITGA6, ITGA9, ITGB1, ITGB1BP1, ITGB4, ITPKC, ITPRID2, ITPRIP, ITSN2, IVL, IVNS1ABP, IWS1, JAG1, JPT1, JUN, JUND, JUP, KALRN, KANK1, KCMF1, KCNAB1, KCNIP4, KCNQ3, KDM1A, KDM1B, KDM2A, KDM7A, KIF1B, KIFC3, KLB, KLC1, KLF10, KLF13, KLF3, KLF4, KLF5, KLF6, KLF7, KLHL11, KLHL21, KLHL32, KRT14, KRT16, KRT17, KRT19, KRT5, KRT6A, KRT6B, KSR2, KYNU, LAD1, LAMA3, LAMA5, LAMB3, LAMC2, LARP1B, LDHA, LDLR, LENG9, LGALS2, LGALS3, LGALSL, LIMA1, LIMCH1, LIMK2, LIMS1, LIPG, LLGL1, LMNA, LMO7, LNX1, LONP1, LPP, LRBA, LRCH3, LRIF1, LRIG1, LRP1B, LRRC24, LRRC41, LRRC49, LRRC7, LRRC8A, LRRFIP1, LRSAM1, LTB4R, LTBP2, LURAP1L, LUZP1, LYPD3, LYRM1, LZTR1, MACF1, MAD1L1, MAFB, MAFK, MAGI1, MAGI2, MAK16, MALL, MAML2, MAN2C1, MAP1LC3B, MAP3K12, MAP3K20, MAP7D1, MAPK15, MAPK1IP1L, MAPK8IP3, MAPKBP1, MARK4, MARVELD1, MAST4, MB21D2, MBD1, MBD3, MBOAT1, MBOAT2, MCFD2, MCL1, MDFI, MDM2, MED13L, MED15, MEF2C, MEF2D, MEMO1, MEPE, MET, METTL15, METTL16, METTL9, MFNG, MFSD11, MFSD2A, MGLL, MGST1, MIA2, MICAL2, MICALL1, MIDEAS, MIDN, MINDY2, MISP, MKNK2, MMACHC, MNMIP1, MNT, MOB2, MOB3B, MOV10, MPC2, MPL, MPPE1, MPZL2, MPZL3, MRM3, MRPL57, MRPS15, MRPS28, MSANTD3, MSH2, MSH3, MSH4, MT2A, MTIF2, MTMR10, MTTP, MX1, MXD1, MXD3, MYADM, MYC, MYH9, MYO10, MYO16, MYO19, MYO1D, MYO1E, MYOM2, MYOM3, MZF1, NAA38, NABP1, NADK, NAT10, NAV2, NBEAL2, NDFIP1, NDFIP2, NDRG1, NDUFA11, NDUFB10, NDUFS4, NECTIN1, NEDD9, NEK11, NEO1, NET1, NFE2L2, NFE2L3, NFKBIA, NFKBIZ, NFX1, NHSL3, NIBAN2, NKAIN2, NKAIN3, NMNAT2, NMT1, NOL4, NOL7, NOP2, NOP53, NOP56, NOP58, NOTCH1, NOXO1, NPAS3, NPC1, NPM1, NRP1, NRP2, NRXN3, NSMF, NT5E, NTMT2, NTN1, NUCKS1, NUDT3, NUFIP2, NUP210L, NUPR1, NWD2, NXN, ODC1, OPCML, OR3A3, OR4C45, OR4N4, OR7A17, ORAI3, ORC5, OSR2, OTUD4, OVCH1, OVOL1, OXSR1, P2RY11, P4HA1, P4HB, PABPC1, PABPC1L, PABPN1, PACS1, PAK2, PALLD, PANK2, PANX1, PARD3B, PCP4, PCSK7, PDAP1, PDE10A, PDE1C, PDE3A, PDE4D, PDE4DIP, PDE8A, PDF, PDGFB, PDGFC, PDK2, PDLIM1, PDLIM5, PDLIM7, PECR, PELI1, PER1, PER2, PERM1, PERP, PEX11G, PFKFB4, PFKL, PFN1, PGAM2, PGM5, PGP, PHC2, PHKG2, PHLDA1, PHLDA3, PHLDB2, PHLPP1, PHRF1, PHYKPL, PIAS4, PIEZO1, PIK3C2G, PIK3IP1, PIM1, PIM3, PITPNC1, PIWIL3, PKM, PKP1, PLAU, PLAUR, PLCB1, PLCB3, PLD1, PLEC, PLEKHG6, PLEKHN1, PLK2, PLK3, PLPP5, PLPPR3, PLXNA1, PMAIP1, PMEPA1, PMF1, PNKD, PNLIP, PNMA1, POC1B, POFUT4, POLB, POLR1G, POLR2L, POLR3H, POM121C, POMGNT1, PPARD, PPFIBP1, PPIA, PPM1A, PPP1CB, PPP1R10, PPP1R13L, PPP1R15A, PPP1R3B, PPP2R2B, PPP2R5A, PPP2R5C, PPP4R1, PPP6R2, PPT1, PRDX1, PREX1, PRIM2, PRKG1, PRKN, PRMT3, PRPF39, PRR12, PRR23C, PRR7, PRSS12, PSAT1, PSMB10, PTCH2, PTGFRN, PTGS2, PTHLH, PTOV1, PTP4A1, PTPN14, PTPRG, PTPRT, PTPRU, PUF60, PUS1, PXDN, PXDNL, PXN, PYGB, PYGO2, RAB10, RAB26, RAB6A, RABGEF1, RABGGTB, RAD23A, RAD51B, RAD9B, RAI1, RALA, RALBP1, RALGDS, RANBP17, RAP2B, RAPGEF1, RASA1, RASAL2, RB1CC1, RBKS, RBL2, RBM19, RBM25, RBM39, RBM4B, RBMS1, RBX1, RCAN2, RCC1, RCC2, RCOR1, REC8, REEP3, RELN, RERE, REV1, RFC3, RFC4, RGS2, RGS20, RHBDF2, RHCG, RHOD, RHOV, RILPL1, RIMKLB, RIN2, RIN3, RIOK3, RIPK2, RIPK4, RIT1, RND3, RNF103, RNF126, RNF135, RNF144B, RNF167, RNF180, RNF19A, RNF40, RO60, ROGDI, RPL10A, RPL12, RPL13, RPL13A, RPL15, RPL17, RPL18, RPL22L1, RPL23, RPL26, RPL27, RPL27A, RPL28, RPL3, RPL31, RPL34, RPL37, RPL37A, RPL38, RPL4, RPL41, RPL5, RPL9, RPS10-NUDT3, RPS12, RPS13, RPS14, RPS18, RPS19, RPS2, RPS20, RPS23, RPS24, RPS28, RPS29, RPS3, RPS3A, RPS7, RPS8, RPS9, RRAS2, RREB1, RRP7A, RTKN, RTL10, RTTN, RUFY1, RUNX1, RUNX2, RYR2, RYR3, S100A10, S100A11, S100A14, S100A16, S100A2, S100A3, S100A6, SACK1B, SACK1G, SAMD11, SAMD4A, SARAF, SCAPER, SCD, SCD5, SCO2, SCOC, SDC1, SDC4, SEC14L2, SEH1L, SELENOM, SELENOS, SEMA3A, SEMA3C, SEMA3F, SEMA6D, SEMA7A, SENP2, SENP7, SERINC2, SERPINB13, SERPINB2, SERPINB5, SERPINB7, SERPINE1, SERPINE3, SERTAD2, SESN1, SETD2, SETD6, SETMAR, SF3B3, SF3B6, SFN, SFXN5, SGCZ, SGK1, SGMS1, SGMS2, SGSM3, SH2D3A, SH3BP4, SH3PXD2A, SHANK3, SHB, SHF, SHROOM3, SI, SIAH2, SIAH3, SIGIRR, SIK1, SIL1, SLC10A6, SLC12A4, SLC13A3, SLC14A2, SLC16A1, SLC16A7, SLC20A1, SLC20A2, SLC23A3, SLC25A51, SLC2A1, SLC2A13, SLC30A4, SLC35A3, SLC35B2, SLC35C1, SLC35D1, SLC38A1, SLC38A2, SLC44A2, SLC50A1, SLC5A10, SLC5A12, SLC5A2, SLC71A1, SLC75A1, SLC7A1, SLC7A5, SLC9A8, SLFNL1, SLIT3, SLPI, SMAD2, SMAD3, SMAD4, SMARCC2, SMTN, SMURF2, SNAI2, SNAP91, SNAPC5, SND1, SNN, SNRPE, SNX22, SNX32, SNX33, SNX5, SOCS1, SOCS3, SORBS2, SORCS3, SOX4, SOX9, SPACA6, SPAG1, SPATA2L, SPATS2, SPDYA, SPG11, SPHK1, SPHK2, SPINT1, SPMIP4, SPNS2, SPRR1B, SPSB3, SPTAN1, SPTB, SPTBN1, SPTBN5, SPTLC3, SQSTM1, SREBF1, SREBF2, SRF, SRFBP1, SRP72, SRRM2, SRSF10, SRSF3, SRSF6, ST6GALNAC2, ST6GALNAC3, STAU2, STC2, STK17A, STK40, STN1, STUB1, STUM, SUGT1, SULF2, SUMF2, SUN1, SURF1, SUSD3, SVEP1, SWT1, SYNCRIP, SYNE1, SYNRG, SYT15, SYTL1, SYTL3, TACSTD2, TADA2A, TAF1B, TAF1D, TAF5L, TAFA2, TAGLN2, TALDO1, TARBP1, TAS1R2, TAS1R3, TBC1D14, TBC1D16, TBC1D32, TBC1D4, TBCD, TBXAS1, TCP11L1, TDRP, TEAD1, TEAD3, TENT5B, TES, TEX14, TFAP2A, TGFA, TGFBR1, TGFBR2, TGIF1, THAP3, THBD, THBS1, THBS2, THSD7A, THTPA, TIAM1, TIAM2, TIGAR, TIMM13, TINAGL1, TINF2, TIPARP, TJP1, TJP2, TLCD1, TLCD2, TLCD3A, TLK2, TLNRD1, TM4SF1, TMBIM6, TMC6, TMCC1, TMCC3, TMEM107, TMEM131L, TMEM154, TMEM170A, TMEM231, TMEM240, TMEM40, TMEM45A, TMOD3, TMSB10, TMTC1, TNFAIP3, TNFRSF12A, TNFRSF25, TNFRSF6B, TNK1, TNNT2, TNRC18, TNS4, TOB1, TOP6BL, TP53BP2, TP63, TPD52L2, TPM1, TPM4, TPPP, TPT1, TRA2B, TRAF3IP2, TRAF4, TRANK1, TRAP1, TRIB1, TRIM28, TRIM29, TRIM35, TRIM37, TRIM41, TRIM52, TRIO, TRIP10, TRMT2A, TRNAU1AP, TSC22D1, TSHZ2, TSPAN14, TSPAN16, TSPO, TSSC4, TTC34, TTI2, TTLL3, TTN, TTYH3, TUBB4B, TUBB6, TUFT1, TULP2, TULP4, TXN, TYMP, TYSND1, UBAC2, UBC, UBE2D1, UBE2H, UBE2Q2, UBE2Z, UCN2, UGCG, UGDH, UPP1, UQCC6, USP22, USP25, USP53, VCL, VDAC2, VEPH1, VGF, VGLL3, VPS37B, VPS39, VPS4B, VPS54, VSNL1, VWA7, WARS2, WASHC5, WDFY2, WDPCP, WDR1, WDR38, WDR43, WDR54, WDR7, WDR74, WEE1, WNK1, WNT4, WTAP, XBP1, XIRP2, XRCC3, YBX1, YBX3, YPEL4, YWHAG, YWHAQ, YWHAZ, ZACN, ZBED2, ZBTB17, ZBTB25, ZBTB35, ZBTB48, ZBTB9, ZC2HC1A, ZC3H12A, ZC3H12C, ZDHHC2, ZFP36, ZFP36L1, ZFP36L2, ZFPM1, ZKSCAN8, ZNF143, ZNF180, ZNF276, ZNF277, ZNF33B, ZNF34, ZNF385B, ZNF487, ZNF513, ZNF556, ZNF621, ZNF644, ZNF692, ZNF706, ZNF710, ZNF746, ZNF750, ZNF768, ZNF771, ZNF772, ZNF79, ZNF804B, ZNFX1, ZNHIT2, ZRANB1, ZSWIM4, ZYX
Column: 41467_2019_12238_MOESM7_ESM.xlsx-Sheet1-Unnamed_6
Caption: Because half (1,0**4**)  Supplementary Data 4

Paper: PMC6744489 (part 1 of 2)
